Gene lists read by software from the paper's tables and supplementary files (Rummagene). Names were converted to human gene symbols, whatever the organism studied; row order is not kept.

Genes (8): BCL2, GAPDH, MMP2, MMP9, PCNA, PTGS2, TP53, VEGFA
Column: FSN3-7-339-s001.docx-2-Gene_symbol
Caption: vitamin A, and resveratrol, in total of 32 ACEs (WCRF, 2007) (Supporting Information Table **S1**)  Click here for additional data file

Paper: PMC6341211
